Paper: PMC12381740
Gene lists read by software from the paper's tables and supplementary files (Rummagene). Names were converted to human gene symbols, whatever the organism studied; row order is not kept.

Column: au5c00511_si_001.pdf-0-S12
Genes (9): RPS21, RPS25, RPS16, RPS20, RPS24, RPS15, RPS23, RPS18, RPS13
